Source: Rummagene, which extracts columns of genes from supplementary tables. Genes are given as human symbols even where the study used another organism, and not in the table's order.

Genes (10): CRH DPYSL2 EGR1 ENO2 GPI HK1 MC4R PGAM1 POMC TRH
Column: pex247.nxml--Gene_Name
Caption: bAbbreviation of the gene names are defined in Table **2**  Effect of insulin immuno-neutralization and fasting on mRNA expression levels in the hypothalamus of chickensPOMCMC4REGR1CRHTRHENO2PGAM1GPIDPYSL2HK1

Paper: PMC5850116
